Paper: PMC7351864
Source: Rummagene, which extracts columns of genes from supplementary tables. Genes are given as human symbols even where the study used another organism, and not in the table's order.

Column: 424_2020_Article_2418.nxml--Family
Caption: the physiological and pathophysiological role of ion channels, including voltage-gated Ca2+ channels (Cavs, Table **1**)  Voltage-gated Ca2+ channels: classification and human genetic diseasesCav1Cav1.2Cav1.3Cav1.4CACNA1ACav2.2Cav2.3Cav3Cav3.2Cav3.3
Genes (7): CACNA1B, CACNA1C, CACNA1D, CACNA1E, CACNA1F, CACNA1H, CACNA1I

Column: 424_2020_Article_2418.nxml--Gene
Genes (7): CACNA1A, CACNA1B, CACNA1D, CACNA1E, CACNA1F, CACNA1H, CACNA1I
